Source: Rummagene, which extracts columns of genes from supplementary tables. Genes are given as human symbols even where the study used another organism, and not in the table's order.

Genes (12): CCNA2, CCNB1, CDC20, CDK4, DBF4, ESPL1, EXO1, LIG1, MSH6, POLD2, PRKDC, TP53
Column: 12964_2020_Article_553.nxml--Gene_symbol
Caption: primary datasets 1 (GSE49710), 2 (GSE16476) and 3 (GSE3960), and an embryogenesis dataset 1 (GSE1**5**)  Cell cycle, DNA replication and mismatch repair genes negatively correlated to DLG2 expression, common to NB primary datasets 1–3 (GSE49710, GSE16476 and GSE89413) and the human embryogenesis dataset (GSE15744)BUB1, BUB1BCCNA2CCNB1CDC20CDK4DBF4ESPL1EXO1LIG1MCM2, MCM3, MCM5, MCM7MSH6POLD2PRKDCPOLA1, POLA2RFC3, RFC4TP53

Paper: PMC7171851
